Paper: PMC5557336
Gene lists read by software from the paper's tables and supplementary files (Rummagene). Names were converted to human gene symbols, whatever the organism studied; row order is not kept.

Column: v1.xml-Table_2-Gene_Name
Genes (17): CYP1B1, EHD2, HMOX1, KRT18, MAGED1, MAGED2, MUC16, NELFA, NPM1, PLIN2, RPA1, RPSA, SART1, SH3GLB2, STEAP1, TOP2A, TYMS
